Paper: PMC8124412
Source: Rummagene, which extracts columns of genes from supplementary tables. Genes are given as human symbols even where the study used another organism, and not in the table's order.

Column: cancers-13-02120.nxml--JMML_Subtype_and_Frequency
Genes (5): CBL PTPN11 NF1 NRAS KRAS
